Paper: PMC12896223
Gene lists read by software from the paper's tables and supplementary files (Rummagene). Names were converted to human gene symbols, whatever the organism studied; row order is not kept.

Column: Table_1.XLSX-Table_S3-Unnamed_6
Genes (12): BICC1 FAM13C GALNT2 LRP1B PGBD5 PHYHIPL RET RHOBTB1 RHOU TMEM26 UBE2E2 URB2

Column: Table_1.XLSX-Table_S4-Unnamed_2
Genes (17): ABCB10 BICC1 FAM13C FXYD4 GALNT2 HNRNPF LRP1B PGBD5 PHYHIPL RET RHOBTB1 RHOU TAF5L TMEM26 UBE2E2 URB2 ZNF37A
